Paper: PMC12605100
Gene lists read by software from the paper's tables and supplementary files (Rummagene). Names were converted to human gene symbols, whatever the organism studied; row order is not kept.

Column: tcr-14-10-6136-supplementary.pdf-1-MARCO
Genes (30): BAX, CCL23, CD160, CD86, FCER1G, HLA-DMB, HLA-DPB1, IDO1, IKBKB, IL12B, IL21R, ILF3, JAK3, LAG3, LAMP3, MAGEA3, MASP1, MX1, NFKB1, NOD1, PPARG, PRKCE, RPS6, SLAMF1, SMAD3, SOCS1, SPA17, TNFRSF10B, TRAF6, ULBP2
